Gene lists read by software from the paper's tables and supplementary files (Rummagene). Names were converted to human gene symbols, whatever the organism studied; row order is not kept.

Genes (168): WWP1, VCL, LRFN3, CCNF, APOA5, SLC26A1, HSPA1L, LHX6, IHH, DNAJA3, ZFAND6, OR1A1, LCN2, MYOD1, CHEK2, FGF4, FAM111A, PTPRF, GJA1, RAP1GAP, PLA2G4B, PIP4K2C, FGD2, EIF4E2, NDUFA13, CTTN, BDH1, PAX6, ARSB, C7, FNBP1, STXBP2, PRELID3B, BCL11B, TIAL1, JARID2, F2, SERPINF1, SLC30A9, RUNDC1, SLC7A2, CDK7, CA2, DOK1, STEAP2, DYNAP, ERCC8, ATP6V1F, MARF1, FLOT2, UMOD, SFRP2, ADO, PSME4, KCNQ1, TNPO1, OR5T1, FAU, THBS1, SYT12, SLC16A3, PNPO, KLF4, TFAP4, CD59, WIPF3, BCL2L12, UBQLN1, ATF5, KIF11, HYKK, PPP2R3B, RTN4RL1, ANGPT1, CHD1L, CD8A, MORC3, SART1, CD46, MYRF, RTN4, GPR149, MYF6, NOTCH4, IRS2, LPAR1, CYP2W1, MSTN, RASL10B, RAB14, KIF1C, EREG, MAP3K7, CIB1, IL1RN, BAG1, HMGCS1, STX4, CXCR4, FOXQ1, OR13C8, WBP2, ACKR5, UBE3A, ERBB4, BACH1, NCKAP1L, ANXA2, OR10P1, CLEC11A, CD2, CCL3L1, RENBP, HTR1F, CAPRIN2, PCK1, OR10W1, USP26, TM2D1, UNKL, POM121, MSL1, CTNNA1, EPS8L1, NPFF, FGFR2, ANK3, ADRB2, RIC8A, NEUROD1, LCN9, CFAP126, CDK11B, MEIS3, JUP, KCNMB1, PLXNA3, ZNF207, TNR, RXRG, UPP2, PPP1CA, CACNB4, EIF4G3, INPP5D, NF2, HADHB, OR7A17, PPP2CA, COX19, RLBP1, KIF4A, NLRX1, ADRB3, NRG3, MFF, SFN, HNF1B, DLG1, RPS27A, LTBP4, HMOX1, ZFPM1, TYK2, CYFIP2, NLRP1, P2RX7, PTDSS1
Column: pone.0200003.s006.txt--Unnamed_843

Genes (165): NMNAT2, AMER2, ATP23, DRD2, USP36, MBD4, GOLGA4, SPON2, CSF3, PFN2, GNAS, NEUROD4, CUL9, FAF2, KCNH8, SEC24B, IFNG, CTBS, FLNA, KCTD17, EPHX2, CASP9, UGT8, IRF6, USP6NL, TIMM10, OR5P3, AKAP6, OR10AC1, LURAP1, NUDT9, AVP, MGMT, NLRP10, DNMT3B, SLC2A1, NEFL, CSGALNACT2, HNRNPR, UBIAD1, FYN, SERPINB3, FBXO33, AIDA, EIF4G2, MICAL2, LAT2, ASPM, GCKR, HMGCS1, HTRA3, GSK3B, HACD4, PCDHGB7, PRLR, FPR2, ASPSCR1, FBN2, IL17C, OGDHL, FGF8, CBLB, GALR2, RELL1, SQSTM1, NRBP2, HSCB, GATA4, GUCA1B, PTGFRN, PLEKHG1, KNDC1, CDKN1B, APBA1, UBE2O, DLL1, SCN9A, EPHA3, IL1RN, VARS1, NR1I2, ARPC1A, P2RY14, GDF2, OSR1, OR2K2, STX2, TIMP2, ZMAT2, CHGA, TCF7L2, PLXNB1, MUL1, SRC, PTPN11, PRKCE, PXN, SLC13A5, NUAK1, IRS2, FERMT1, PIKFYVE, IDO2, TRADD, TP53BP2, SFN, LSM4, LAMC1, SFRP1, RAD9A, OXTR, TEC, CYP17A1, EMD, VEGFB, SCAMP3, BBS4, RAD51, GNRH1, REEP6, P3H4, OR2AE1, YIPF6, ANKRD1, RUNX1, CCNT1, ATP6V1E1, LOXL2, XRCC3, TRPM4, MAP2K7, TIE1, RAB11FIP4, NELFE, SLC26A6, CALR, CCL19, UPB1, RACGAP1, NTSR1, CREB1, GATAD2A, RP1L1, ZNF385A, GPR4, RNF31, DHX29, PRKG1, APOLD1, HMGCS2, ITIH4, H2AC21, FFAR4, FBXL3, MAP2, OBP2B, RERE, TNKS, CD19, HSPB8, UCN, COMT, FZD6, TSLIG3A, PRKAB2
Column: pone.0200003.s006.txt--Unnamed_844

Genes (164): RYR2, STAT1, GNE, COG6, POLR2J3, PPIP5K2, RIPPLY3, SMPX, ZMPSTE24, ATP8A1, GINS1, SALL1, SRPX2, FBXO45, SF3A1, TNR, ABI1, BRSK2, YWHAB, TIMP2, TBX4, HTR5A, PHYHIP, ATP5F1A, COQ6, SLC10A2, TGFB2, MRPS10, SATB2, ADRB1, SPRY2, TSSK2, MRGPRX4, SERPINB11, NRCAM, HOXB3, PYDC1, KCNH7, TNKS, SH3BP4, TRPC6, NR2F6, PELI2, CALM1, KRTAP5-5, CRP, TYRO3, TIAL1, AR, SAXO6, CALCOCO2, ATP5F1B, SMARCD2, RAB7B, ACVR1, DTNBP1, DNTTIP2, DAAM2, STAC3, F11R, GNAS, CORO1C, SMAD5, RPL18, REEP1, ADAM12, PPP1R9A, SPRED1, RAB35, H3C6, NDUFB10, CAPZB, MGAT5, OPRL1, CLEC5A, NOD2, CDK13, LPAR2, GRHL2, SIX2, RTP3, CLOCK, CLDN19, GLTP, NR1H4, IDH1, KDM2B, UGT8, U2AF1, KRTAP19-5, PLCG1, KIF18B, OR4F16, RIPK3, ADPGK, NLGN2, SLF2, PAQR9, PCK1, ATP9B, MED13, DISC1, FERMT1, P2RX6, ZP3, SLC38A5, SLC1A4, PFDN2, SLC9B2, ACP3, SEC23B, TENT2, PSMB10, CTDSP1, CXCL5, GRB2, TLE5, GABARAPL2, SOX5, LAMTOR1, ZEB2, TAGLN3, PDE4B, UGT2B10, IRAK1, DYNLRB1, CSK, EDA, ATF3, CD38, LEF1, BMP5, TNFSF14, HLTF, IL2RA, ELMOD3, CCL3L1, ERN2, OR5T2, P4HB, GNB1, ETFA, SCRIB, SPI1, GAS2L1, MTSS2, CPLANE1, RPS6, RPL39, HFE, DACT1, HSP90B1, ADGRG2, CYP3A5, HNRNPA3, ABCA7, RNF5, CDC23, SFXN2, DND1, SBDS, KAT2A, RGS9, GCNT2
Column: pone.0200003.s006.txt--Unnamed_845

Genes (166): SHCBP1, ACSM6, HELT, PAX8, XIAP, ARHGAP29, SERPINA12, NXPH2, RGS8, IGLL1, TLK2, LCA5, HSPA8, OSBPL7, NAALADL1, WLS, PPM1A, FGF20, P2RY4, NUDT16, POU5F1, HNRNPK, CCL16, PLAU, MRPL11, TSFM, PLXNA2, PAX1, RANBP2, SYCP1, KARS1, SLC16A14, PSMD10, PSMC2, PML, NDUFV3, TGFBR3, KCNQ1, PTEN, CAMK4, NEU1, NADK2, OR56A4, SCYL1, ANKRD23, PDE6A, AKT2, UBE2Q2, GDAP1, ATP6V1H, TRIM64C, GPER1, TXLNA, PDGFC, MEN1, LRRK2, HIC1, KCNAB1, PHETA1, BIRC7, GLRB, WT1, CSN1S1, RHBG, ELK1, SLC30A4, ABCA4, CUL4A, APOA4, ARIH2, MAPK8IP3, MIP, CD3D, P2RX7, CAMK2D, NDRG1, KEL, NAGA, BLOC1S1, USP33, G6PC2, PNPT1, PRPS1, CHMP1A, MYO5A, CCNE1, IQGAP3, IL9, ITGB1, VPS4B, CHST11, CD27, CCL28, NME5, KIF14, SRGN, ADAMDEC1, RAB11FIP5, PPP2R5C, WIPF2, TRAF6, SLC4A2, ADORA1, TTC9B, CHMP7, CD209, GIPC1, UBB, NPY, NLRC5, RERE, NOX4, UNC5A, ALDOB, FKRP, ABAT, TRDN, EZH2, SALL3, ANAPC15, GRIN2B, DUOXA2, BYSL, PROK1, KCNJ16, GFI1B, CTSF, RPS6KA5, PSMD12, MIEN1, NLN, PRKCG, KRIT1, SPDEF, TDRD7, ADGRB1, CSNK1D, WASF1, SYNGAP1, CD3G, RBM14, RABGEF1, MPST, ECI1, SORCS3, BID, GRIA4, POR, ABCD4, DOCK2, CUL7, SORL1, ETS1, MAP2K3, DUSP10, JAG1, MDM4, TMOD2, LAMB2, TLR4, LGSN, NEK10, ZNF518A, SLC5A7, IL18R1, SUV39H1
Column: pone.0200003.s006.txt--Unnamed_846

Genes (164): MMP26, ALDH1A2, TRIM3, SETD2, UBD, CRTC1, CHMP4C, CCT8, CCL23, RAB3IP, PAPOLA, EDNRB, MNX1, NDFIP2, TPCN1, JUNB, CSTB, HAS2, WRN, MARCKS, CHMP6, PLEKHG6, OR6N2, GDF6, ITPR3, EML1, CIRBP, ENPP6, ANKRD26, TPM1, EGR3, MUTYH, ATP5ME, HMGA2, CROCC, STK3, ANXA2, CRHBP, GPR37, DDRGK1, SMARCD2, NRXN2, IMPACT, NUMB, CD46, VPS9D1, HSD11B1, FAM107B, MRPL4, FGFR2, HDAC1, NDUFV3, RAB17, SH3GLB1, CREB3, PTPN1, NOTCH1, NEK1, USP24, BIRC6, RRM1, GTSE1, UCKL1, FOXP1, REEP1, TRAF7, NHP2, CCNDBP1, PORCN, ATP6V1G3, SMAD1, PTGIS, MED1, ZFAND2B, PPT1, DIAPH2, DPEP1, PKP1, MYH2, PIK3R5, AURKAIP1, LMOD2, GLI1, COA6, RIPK1, TRIAP1, PARP1, BBS12, CYLD, OR8U8, STX1A, EXTL1, C3AR1, PRKCZ, LYN, INTS6, ANK3, MZB1, SLC2A1, FOXI1, GAP43, SLC8A3, NOL3, KCNH5, TTN, COL17A1, DUSP2, BLOC1S6, S100A1, CR1, CHRNA7, TNFRSF21, PDC, GCNT2, NNMT, STRA6, PRKCA, SGMS1, AGR2, PPY, GSK3A, PRR5L, PSMD5, ADORA1, OPRM1, DPM2, ZFP42, PNPLA7, PLXNA1, NRP1, KCNMB4, ARRB1, OGN, CACNB2, IRAK2, AGAP3, TUBA1A, LPAR5, RIPPLY3, MID1, BMI1, ZNF35, MOB2, GATA3, PLA2G2A, TBC1D10C, CCR5, RPS6KA3, LEO1, PSMD14, SEC24A, DUSP15, SPTBN1, CCKAR, SLC22A2, MRTFA, CMKLR1, MAP3K1, APOA1, CDX1, GRM3, APOH, FGA, MBD5
Column: pone.0200003.s006.txt--Unnamed_847

Genes (162): IL2, EPHA5, PRKN, CDC42EP2, SLC26A3, SDCBP, RNF4, SPAST, TSPYL5, TFAP4, NTNG2, PTPRC, SHC2, FADS3, DAB1, GABRA3, PRKAR2A, NUP43, NTRK1, SHANK3, SPG11, AXIN1, CTLA4, RPS23, BLM, PDE10A, MESP1, GDE1, DAGLA, ATP6V0A2, PDXP, MAP3K3, NEU4, PRLHR, RPL10A, CD36, NRG1, PIF1, INPP5D, CD4, PDE4A, TRIM15, PKD1, ENG, RAP2B, SLC24A5, DENND2D, KMT2C, CYP11B2, CUL1, RDX, UTS2, OR6K2, GDF2, ADAM2, BMAL2, FOS, SIAH3, RAP1A, NRL, JUN, DHX30, MMP13, FOXL2, SNTB2, F3, SEMA3A, CFLAR, NTRK3, LMAN2, LRP8, TP73, MAP2K5, PIP5K1A, LIPC, BMPER, FOXM1, NDRG2, OR52D1, INHBE, CERKL, WDR48, ABCA7, SMAD2, APOA5, HMBOX1, GNG3, B4GALT2, PSENEN, OTUD7B, FH, OR4M2, PSMD11, PLA2G2E, CDK4, RGS9, NECTIN4, EFEMP1, TLR1, CPEB1, RGS13, PEPD, CPN2, CCL26, CHEK2, VTI1B, PPP3CA, ARHGAP39, MYO1C, OR51A4, SH3KBP1, MMP16, MAP2K2, MCM6, VCPIP1, SERPINE1, NCALD, B2M, IL6ST, FOXP3, SDF2L1, ATP1A3, IL2RG, IFNAR1, KIF20B, DDR2, SLC35B1, TJP2, TNFRSF14, BCLAF1, SIX1, LRRC66, NLRP5, EXOSC9, MACF1, EPRS1, CEPT1, CD38, PCSK6, ATP6V0A1, SLC35D1, WNT7A, NACAD, MSH3, ZBTB7A, GPHN, RABGEF1, FOXRED1, SIRT2, HYOU1, DUSP21, USP44, FMN2, CYCS, ATP1A2, SACM1L, PLA2G4A, RNF167, OXTR, NR1H4, DEFB1, SH2D1B
Column: pone.0200003.s006.txt--Unnamed_848

Genes (165): GLB1L, CLSTN1, MED6, PFKFB1, DHX8, ATF5, NOL10, ADCY1, NOS1AP, TGFBR1, TAAR5, ARL2, RYR2, BICD1, SCAI, BCKDHB, PKHD1, SPRY2, POFUT3, CIB2, HYAL2, ZNF549, HLA-DRB5, GCK, MIER1, STRC, CD6, FLRT1, HDAC5, EZR, MYDGF, AKT2, ISL1, NAMPT, GSTO2, MYOCD, ST6GALNAC6, SLC15A3, CDO1, ROGDI, SFRP2, CSTA, FFAR3, CNTRL, RUNX2, MED30, MST1R, TMEM39B, SERPINA9, METTL3, TRAPPC2L, LEP, PRKAA1, ABR, GLRB, CHST7, ATP5MC2, NOTUM, PRDX1, PHF10, GLRA1, RIPK2, F2R, PYGL, SLC16A8, NFATC2, SREBF2, RNF139, PKMYT1, ATP5F1D, EPHA7, DCTN6, GNPNAT1, SEC13, ULK4, TEK, SNX7, ACTN2, GLUL, TNFAIP1, CCAR2, ASCL1, BCAR1, ECSIT, SLC18A1, CD34, OR6C74, CPS1, IGFBP2, IL17A, HDAC4, CALCRL, CD86, MRPL17, ESR2, ERAP1, ADAMTS2, PERP, C15orf62, ERBB2, AP1B1, RBPJL, SMUG1, RAF1, ATG101, UQCR10, FARP1, STAT1, SPRY1, PGF, H2BC14, HAP1, ZFPM1, HDAC2, KAT2B, SERPINA6, DERL1, GJA1, RHBG, BRK1, CRIPT, DEFB106A, OR2G3, CLN3, CANX, MED20, ECT2, ERBIN, SMAD1, TTBK2, TIRAP, TBC1D1, DAND5, MAP2K1, ITGA11, TSPAN9, CNOT3, FNTA, TIPE3, C4B, CFD, NDUFA5, FOXA3, NELL1, FRMD4A, PRPH2, PTPRC, TREX2, P3H4, TMEM79, FOXL2, FIGNL1, MAD1L1, GPR119, CHIC2, ADAMTS20, ING3, KLRF1, PLCG2, PPP6R1, CREB3L2, TXNIP, PICALM, TEX19, NCK2
Column: pone.0200003.s006.txt--Unnamed_849

Genes (164): PPP2R3A, KIF20A, CHTOP, ARG1, FREM2, STC2, CACNA1C, UHRF2, CYP26C1, NR2C2, PSMA6, AHSA1, DUSP1, SLC25A10, UBN1, ZEB2, RAD51C, ABCA12, OPRD1, NFKBIA, YWHAG, OR2G2, ATP1B1, CCR7, RAP1GAP2, DDX3X, SERPINA2, IFNGR2, FBXL19, CER1, UCP1, TAS2R60, CXCL10, FADD, ZFP57, HSPE1, COPS7B, LMTK3, PSMA5, RAP2C, SCNN1A, NLN, MDH1, ORMDL2, BRD4, NEUROD2, TSPAN5, TRAF6, CRHR2, STEAP3, TDRD12, TADA3, IRF7, LRP4, MICALL1, CXCL11, NDUFS2, LGALS9, PDLIM7, TRPS1, PDCD5, MMP8, IZUMO1, TCP1, GUCA1B, ACADSB, STMN1, TWSG1, LZIC, DCXR, TAS1R2, CDKN2A, KMT2E, NCK2, CLCF1, GOSR2, ARHGEF10, PIKFYVE, FOXB1, VAMP7, TOM1L1, RBMY1B, TAB1, SNX14, SLIT2, CD34, TRPM5, CDC42EP1, CCL21, CTNNB1, TIPE1, ATP4A, RELT, LXN, TMEM107, LONP1, NUP133, GRB2, C9, RPL23A, BRS3, FCGRT, GNAS, GALP, NCK1, EP300, OAT, LUM, AGMO, CYB561, CST11, SERPINA3, CALM3, ZFP36, CRP, HTR1B, DNAJB6, CHMP4B, OR10H3, DOCK7, ATP6AP1, TICAM2, RRAGC, TESPA1, PSMD12, OSBPL3, MAP1A, EPHA8, DENND4C, VAMP1, CARM1, CYP27B1, ZNF140, ENSA, RAB17, PSMD7, CPAP, ACTN4, SOX9, B3GNT9, TULP4, AP2M1, RORA, NFIB, UNC5D, GCK, AGXT, RAB22A, CCL4L2, MOGAT3, DDN, BCL10, RAB34, ESR1, AZU1, RPS6KA2, ATXN1L, TGFBR3, CDAN1, CXCL6, ERLIN2, KDR, HEY2, ITGA2
Column: pone.0200003.s006.txt--Unnamed_850

Genes (164): F11R, NBR1, SAA4, OR11H7, TGFA, SSTR2, NPPB, TTC3, PLEKHA1, SNRNP70, NR1D1, SLC24A2, HMGCL, NUDT4, OR2C3, TG, BMPR2, MYB, SELENOI, CTF1, CSF1R, G3BP2, GBP5, SEMG1, DNPH1, POU5F1, ISL1, XPNPEP3, CDC26, TLR6, ATP13A3, OR11L1, ID4, COPB1, HIPK2, TOLLIP, CTNS, C3AR1, GCGR, KYAT1, HAND1, MYO1E, NDUFAF1, AUH, NLGN4X, CYP7B1, GRB2, SOCS2, AHSG, CIP2A, CR1, SYT1, NXN, P2RY2, VN1R3, RGS7BP, SWI5, KRIT1, ANAPC1, KIFC3, CSNK1G3, CTSL, PDE6H, PRDM1, RGPD8, LAMTOR3, DACT3, LEP, ACOT8, TACR3, TINAGL1, ATP6V0A1, MYO1C, DOC2A, ZFPM2, EIF3F, BAZ2A, PIK3R5, EPC1, PLCB1, ACTN2, CDK19, GRB14, PSME4, TCOF1, SRGN, KLHL42, HGF, ALCAM, ESRRG, HADH, PIK3CB, RNF207, S100B, CST9L, PRKCZ, KCNV2, EXOC2, HSPH1, ACAD9, CHD2, SLC11A1, PSKH1, MAP3K10, ASIC4, MAP3K11, SMAD5, NDUFA13, HCFC1, GPR85, VAV1, MAD2L1, HLA-DQA1, UBE2D1, SLC6A6, RPL14, FOXA1, HNRNPK, SKAP2, RAB27B, VTCN1, IGF1R, KLF6, ZIC2, ZBTB17, SHANK3, HSFY1, ADAM33, DGKG, BCL2L2, FXYD1, ATP5F1A, STOML2, WIPI2, UBE2R2, DEFB119, IHH, DOCK3, FLOT2, PTCHD3, S100A9, NANOG, ATIC, PFN1, NPTN, IRS2, PRODH, URI1, MEF2C, SLC26A4, XIRP2, CHKA, TRIM32, PHKG2, RGN, HSPA1B, HLA-A, PDIK1L, TRPV4, LRRTM1, DUOXA1, ALX4, PRKACB, APC
Column: pone.0200003.s006.txt--Unnamed_851

Genes (164): PCSK9, MMGT1, OR5A2, XIRP1, USP37, SLC25A25, LAP3, STK26, CD36, MPV17L2, OPRK1, S100A14, TBC1D9B, MAP4K4, CST7, EHMT2, TFPI, UFD1, ZNF385A, EIF5AL1, KLF1, CHML, OR5V1, SOCS2, ITGB6, NTRK2, CCR4, CD81, PTAFR, YTHDF1, SMAD9, ATRN, RAB2B, CCR1, MAPK8IP1, FZD8, RAMP2, BMP4, FNBP1, DUSP5, DNAJA3, CLOCK, FAM32A, ICE1, GATA1, TCF4, TG, ATG2A, FADS1, NEUROD4, CD1D, KLHL9, SEC24B, ZNF280D, BBS4, MUC17, ABCB4, RAP2A, PHLDA1, KIF27, C1QA, SRGAP3, SQSTM1, PHLPP2, DRC1, PES1, EXOSC3, TCTN3, ABCA7, TK2, STK17B, CERCAM, MRPL9, OR4K15, KRT31, TNF, DNMT3A, WASF2, ENG, TCEAL2, RPS7, FFAR1, STOM, CARMIL2, PRKAA2, KDELR3, BCO2, ARX, CLPP, ARSK, TGFBR2, FUT6, KDM3A, ADAM17, MYH11, HNF4A, CPAMD8, POT1, NSMCE4A, HAUS2, CRHR2, NDUFV2, ABCG2, NIN, MYL6B, HMBOX1, CDK6, AEBP1, OLFM1, PLGRKT, SEMA3D, SSTR1, TLR1, INHBC, ERLIN2, SLC35A4, NRXN3, CEND1, GRM4, TRPA1, LMNA, TAS2R10, TAS2R4, LCP1, ATP5MF, EIF5A, SWI5, TXNDC2, SYBU, VSIR, CREB1, SYT1, PHB2, RAB21, SS18L1, HPSE, DRD2, GLIPR1L1, CNGA4, ERFE, GAS6, ECT2, PDILT, TTL, RSPO1, RARA, RDH14, STAT6, PSMD2, CYB5R1, MRPS2, UBE2J1, SUN5, SORT1, CD27, PI4KB, SLC35F6, GPR107, CD79B, GPAM, LAG3, SRF, OTP, RCHY1
Column: pone.0200003.s006.txt--Unnamed_852

Genes (164): FIG4, APOA2, CRTAP, MAPKAPK3, PICALM, TNF, MTIF2, RORA, PTH1R, PPP2R5D, ODAD2, CTSH, OR5M3, NLGN2, PCNA, SCARB1, TMPRSS11E, MAD2L2, PAQR3, MRC1, GALR2, PAFAH1B1, TXNDC12, EPB41L4B, PTGER4, PRELID2, DGKZ, PIP4K2A, MT1F, RREB1, IGF2, TBC1D30, ADORA2A, TUBA4A, NPLOC4, GRIP1, MCC, MED12, WNK3, CYB5R5, ZBTB38, DHX58, PROX1, GHRL, CCL19, TBC1D5, NUAK1, EIF2AK2, SFTPD, RAB13, ROCK2, GIGYF2, TLX2, SLC25A21, PIGM, RTP1, ECHS1, CHMP4A, PPARG, NANOS2, ING4, ZBTB16, PCM1, PRKAA2, IGF2R, IDO1, LEP, GDAP1, LCP2, PRKAR2A, TRIM9, BAG4, RARB, PRAMEF5, C1QTNF3, ACSL5, BMPR1A, TCF7, GRHL3, OR2B2, ARFGAP2, OLFM1, SNIP1, TMED4, DLC1, SDHD, ENOSF1, SLC22A6, RAMP2, CDC16, BTK, RAB1A, MAPT, NRARP, UCHL1, TBL2, POLR2L, KIT, TMC1, PSMB11, CXCL13, NLRP12, VAMP7, APOA5, UVRAG, SPTAN1, GRID2IP, PRL, ABCA7, TJAP1, WASHC5, ASF1A, CCDC66, PSMD9, FGF18, CHRM5, ATG9B, RRBP1, C20orf173, WASF2, HAUS7, PTPN20, ZNF345, FKBP1A, PTCH1, NTS, TIRAP, UQCR11, PSMA2, ERCC6L, GPR52, SCNN1G, DNAAF2, OR13J1, TSSK2, CERS5, YWHAH, RASEF, CFTR, CLDN17, CABP1, EPHA2, LMNA, WNT3, CHRNA4, CLCN6, MYC, PLEKHG6, BIRC2, PSEN1, LDHB, MRPL10, EMX1, NOL9, RGS19, ANGPT4, USH1G, TIMM17B, KIF4B, PRDX2, RXFP1, LIN54, MYO9B, AP1G1
Column: pone.0200003.s006.txt--Unnamed_853

Genes (165): PPP1R12C, CHSY1, ACSM2A, DSE, CYP2D6, CFTR, SCAMP3, AAGAB, ELL, CLNK, ATP6V1B1, LRAT, TUBB4B, DDHD1, SRY, SLITRK1, IFNB1, USP30, CDC37, NEUROD2, SPINT1, TENM1, CA2, THRA, CTSK, OPRD1, MED12, CGAS, IRAK2, TRPA1, AGO3, ALDH1L1, EIF2B5, RAI1, UBB, NADK, PRAMEF20, INSR, CDC42EP4, SNX13, COQ7, MPC2, GALNTL6, PPP1R14C, APC, TRIM5, PSMB7, CETN2, TPO, TAX1BP1, ADH7, FOXP1, POLR2J, ATP6V1B2, TARDBP, BRAF, GDF7, RHOA, MAP7D3, CLCN6, CRYZ, ZFPM1, GNAI3, BBS1, PHF1, OR8B12, RBM42, CXXC1, SNUPN, IL12A, IZUMO1, LIPE, IDO1, SAXO1, DCAF5, NCOA1, NEBL, MTMR2, EXTL2, RAC2, PPP1CC, HADH, DKK1, TLR7, NTF4, ODAD1, DAG1, GFPT2, HSPE1, CXCL10, FGFR3, RAPGEF6, TRPC6, IPCEF1, PELI2, ARHGAP23, HSPBP1, KLC1, CETP, RIMS1, DDR2, TMTC2, PPP1R17, UBC, MAPK8IP1, CIRSR, HMGA2, APOM, KLF4, PCTP, ROM1, OXTR, HLA-E, WDR46, NCKAP1, ENC1, BFAR, ADCY10, LRP12, EGR2, DOCK7, MUSK, DMRT1, PXK, PRDM1, MTMR4, GOLGA7, IKBKE, GNG13, LGMN, FZD3, GSK3B, CDKN2A, FZD1, ICAM2, SALL1, TTLL1, IRX3, GPC1, MASP2, NOX5, CRABP2, PKIB, TDRD3, STAT6, ENG, FOXP3, HOXD13, DYNLL2, IL4R, ENPP1, CCNB1, TBC1D14, ARFGAP3, KLRC4-KLRK1, OR4C11, PIDD1, NPY1R, PTPN23, PIK3R1, EPHA3, PBX4, LINGO2, UBA52, JTB
Column: pone.0200003.s006.txt--Unnamed_854

Genes (160): CITED1, KIF5C, RBBP4, CDIPT, SLC9A1, MYOCD, SLC26A6, CACNA2D2, NEU1, GSK3B, GET1, SUFU, IPO4, ATF6, NEK7, MGAT1, SRRT, FBXO6, COG8, PDF, SIRT5, NUP37, GRB2, TPTE2, NOX5, GPLD1, PGAP2, FAM13A, DUSP21, RIOX2, CHN1, MEOX2, TEFM, H2BC11, NR1I3, SERPINE2, CLK3, HCN4, RRAGD, HEY2, GABRB1, GPRC5C, TGFBR2, CRHBP, MAP1S, PPP3CB, POLR1D, CBR3, IGFBP5, LILRB4, KCNMB2, STAT3, AP1S2, GRK1, VPS11, OR5AC2, STC2, HERC5, MAPK14, KCNK1, CALHM1, BIRC2, VPS13C, DHX37, PFN1, ROMO1, CD14, SMAD4, SYT14, SPAG16, SLC25A33, DPEP3, IRF8, SOX9, MYH15, ITGB1BP1, TP53I3, POU4F2, NLGN1, KCNS3, SLCO1C1, EMC2, OR52N5, TAS2R5, SPEF2, TNFRSF10A, PTK6, ATM, GPX1, PRKCD, CHUK, ZPR1, FAAH, IL13, KCNE5, FZD4, IKBKB, NRG3, STXBP5L, TIAM1, TUT1, UBE2D3, ITGA3, P2RY1, CDK13, CSDE1, HOXB1, NEFH, GBA1, GBF1, INSR, NDST4, REN, CTSD, KCNJ8, BAG1, SCG5, UPF1, DBH, LGALS13, AGFG1, CCL2, BMPR1A, CNIH3, SALL4, ADORA1, DMTN, PRELID1, MVK, CAB39, ATP13A4, BAG5, PRKD2, HDAC7, NES, POLE4, IDO1, F5, ALMS1, VNN2, NFYC, ICOS, SOX30, ROBO1, KAT2B, NAIF1, SLC6A9, RPL34, BSPH1, VPS53, CD300LB, IDI1, CNEP1R1, SLC8A1, SEMA5A, PDGFRB, HELZ, ZGLP1, MAFA, MMADHC
Column: pone.0200003.s006.txt--Unnamed_855

Genes (165): RAB2B, SYNDIG1, SIT1, CNTN2, AVIL, CSF1, SON, BTG2, POLR1D, EPHA4, CYP2C8, B3GALNT2, COPS4, FGG, AP1M1, WNT2B, PARK7, RPL14, TTC7A, IRS1, ZNF639, IKBKB, KATNAL2, SLC10A4, TLE3, NCF1, AP3B1, PNPLA4, VIL1, LRRK2, APLN, PODN, PPP3CB, RELA, ANGPT2, NODAL, UBE2QL1, NDUFA5, HHEX, CACNA2D3, OR14A16, ADNP, VASP, DAG1, CREB3L4, UBE2B, MXD1, LRP12, SCN5A, TLE6, KNSTRN, SLC38A9, FGF16, IQCB1, FZD6, PISD, FAF1, CCL1, CALM3, MAX, GABRA2, ADAM2, FTH1, KDM7A, PTEN, CPNE1, MRPL3, FYN, GTF2F2, NF1, PHF21B, ADGRE1, ATP1A1, POU4F2, OR51L1, GSX2, RERE, SH3BP5L, C5, CST5, DENND1A, OPTN, WNT3, SLC38A6, IKBKG, STX4, DEDD2, RFTN2, COA3, PLAGL2, CHMP2B, TPX2, AMPH, MRPL37, KRTAP9-6, CCL4, FUT7, BAIAP2, PIGP, SPCS2, SPACA1, UBE2L6, MUC1, MTMR14, COX7A2L, FAAH, MRTO4, PCYOX1, TYMS, ENG, HADHA, BCL3, CDH23, H2AX, GNRH1, FN1, PNN, LPIN1, IL1RAPL1, KIAA1549L, AP1S3, USP42, PCNP, GIPR, PRMT5, SRP54, C4BPA, ECM1, BLOC1S3, SNRK, C5AR2, SERINC2, THNSL2, CYP8B1, CDC42BPA, OR14A2, HLA-DOA, ITPK1, DMD, TIE1, BAG4, NAP1L2, ESX1, USP17L7, AQP3, PTGER3, ITGB8, BCS1L, FOXP3, CYP26B1, SIRT2, GTPBP4, AXIN1, CRYZL1, FZD10, SFRP1, ALG6, BAP1, NKX2-1, ANKRD33, ANXA4, HBEGF, DAXX, CYP26C1, OR51Q1
Column: pone.0200003.s006.txt--Unnamed_856

Genes (165): WDR35, PPARGC1A, CYB5R5, CLK3, TRAF2, CACNG5, PAK1, GDF7, TRIM51, ESR1, ATXN7, WASL, CHCHD4, EPHA7, UBQLN2, PPP1R2, GPR42, SCN1B, LCMT1, TBX21, SOCS3, TTLL4, PTK2B, PCOLCE, BPIFA1, SLC12A5, CYP2C9, TAS2R9, CARD18, CNTN2, SRF, PLXND1, IPO9, SLIT2, SEC31A, ARK2C, AP2A2, PDCD6IP, CD46, FNTA, MRPL30, GPATCH8, PTK6, CD27, INSM1, CAVIN3, FBXL3, CHI3L2, DUX4, NDFIP1, UBR3, TRIL, PARP1, SHH, RAB35, PLCH1, GET3, SPNS3, MMP9, NOX5, ATP6V1B1, TUBB, AXIN2, KDM4D, IFNA6, HSPA1L, GOLGA4, AIF1, RNF24, ZNHIT6, S1PR2, TFEC, NDUFAF6, EPOR, CD274, CARTPT, GSPT2, MAGI2, KIT, AKAP14, RAMP1, CLIP1, FOXP3, SEC31B, IL5RA, TOMM5, IVD, SIN3B, ENO2, OXA1L, SYS1, DYNC1LI2, SEMA5A, SLITRK1, MAP3K20, NDP, USP9Y, TRAF7, SEMA4D, DLG5, AIPL1, FSHB, TLR6, GAR1, MVB12B, DHX32, CAMK1G, PAFAH1B3, GOSR2, SACK1D, TENM2, LDLR, CXCR5, PAQR6, ADAM8, FOXD3, GAS2L1, LIPE, SYNGAP1, GRIN1, CNP, RPS9, HEXB, ATOH1, CYP1B1, GLO1, IFNA10, RAP1A, SLC66A1, VAV3, AARS1, SHANK3, VKORC1L1, SFRP1, S100A12, MAP2K6, AGPAT2, APOBEC1, ATP6AP2, TRIM9, PKP4, KLHL8, OR10S1, GFM1, BCL10, MAPT, SRSF10, CA7, TNNT2, YEATS4, NPTN, KCNN4, NTSR1, ATP2B4, FZD7, TRPC6, CYS1, CLCN2, TPT1, SPINK2, TBX3, BRCA1, RPP25, PRKD1, CDK11A
Column: pone.0200003.s006.txt--Unnamed_857

Genes (162): CLN3, GRM3, PLEC, ZNF322, EZH2, FXR1, CALM2, BCL2L1, SLAMF1, KLK12, ITGA6, TAPBP, CD164, ZNF444, CD276, APOE, FLNA, MT3, AGR2, VMA12, NSUN4, VNN2, CD300A, CCNH, CXCR3, GCAT, BMP5, TLCD3B, EDN1, UCHL5, TJP1, HERC2, SLC2A8, ECSCR, OR6K3, SGK1, ATP8B2, TCP1, SPACA7, FOXA3, LAMP5, PLCB1, ATP2B4, SOX7, EHD4, GLRA1, CKAP5, AKIP1, CCL22, YIPF1, NOL9, GUCY1A2, EXOC5, SOX4, GLUL, PDGFC, TENT2, MGST2, COPZ2, TMEM102, RGS7BP, PLCG2, SLC52A2, RASGRF1, DENND5A, SLC8A1, IFNA10, STAT6, NDUFS3, RPL17, CTAG2, ATG4A, INPP5F, CSNK1G2, FGF20, FZD8, PTK2B, OR56A5, GSTM2, ANO3, ACVR1, CLDN7, UMPS, TST, NT5C1B, IL36B, MOS, NLRC5, TYR, MDM2, FZD2, SLC17A9, SEC22A, ERAL1, ZBBX, PIP4K2C, EPS15L1, HERC6, DGKG, AKNA, UBE2Z, KCNK3, ENG, HPX, SHH, PTPN11, TSPYL4, HCAR2, ALYREF, ABCB6, PTBP2, TOMM34, CCN1, CCL1, LAMP3, DOK7, RAB27B, KISS1, NKX2-2, CCL25, ADM, CACNG5, SHANK1, DLGAP1, SPTBN5, MAGI2, LRP1, SPINK7, CCL8, NUSAP1, OR5K4, APOBEC1, PTGER3, CXCR5, PKDCC, PCCB, CASK, SBK3, DAB2, BCO2, BCL2, MAP3K5, PRC1, CD40, APEH, DENND1C, CHRND, ITPR3, NOBOX, CYP2J2, TCIRG1, STING1, FYN, MEF2C, OGT, CYLC1, MED30, COPS2, KAT8, PRKAA2, CD2, NDUFS8
Column: pone.0200003.s006.txt--Unnamed_858

Genes (160): AQP7, MYO5B, PURG, SBF1, TACR1, TRIM5, UBQLN2, TBC1D22B, FZD9, TK1, B3GAT3, CHRNA4, ULBP1, OR13C3, KPNA1, TRPV5, NUP210L, IFT122, ST3GAL5, ZNF283, MST1R, FBH1, GSC, INTS13, POFUT2, PPM1B, BCDIN3D, AKAP1, PRAMEF9, ATP6V1C1, DEPDC7, RPL13A, PTEN, HHAT, HJV, SLC12A1, WNT4, WNT7A, PEX16, NPEPPS, KCNA6, WWC2, CAPN11, SPAG4, PGM2, SFRP2, RCC2, SORL1, HSPA2, DRD4, F2RL1, PIK3R2, PLK3, PELP1, SERPINB10, MFGE8, MYF6, BTRC, RORA, CDK1, ARHGAP44, PTF1A, RARS2, KCNK16, PHF1, PROC, SYNGAP1, CREB3L4, FGF2, NME5, NR2C1, MSH6, SAG, MTOR, UBE2E1, RAB26, RACK1, NRXN1, DSEL, MED1, OGT, ASCL1, RANGAP1, CELF3, KIF26B, MMP24, H4C16, SOX11, TGFBR3, HTR4, SPN, CNP, ATP5MF, PTPRJ, PSMB3, NEURL1B, HACE1, HNF1B, MDM2, CPT1B, CBLC, RASGRP3, CRYGS, IFT81, RNF111, FGF13, IL17RC, RAB11FIP5, ABCF3, WNT5A, SPICE1, NR1D1, GJD2, MRPS27, FERRY3, CD14, IL36B, PPP1CC, VAMP5, NOD1, KCNJ11, OR1L3, DCHS1, NEUROG1, CUL7, PNCK, GRIN2A, PROS1, SMIM14, RBM20, CAD, CD86, RAB29, ZBTB11, NQO2, OR10R2, PROK2, NEUROG2, PSMC5, SOX12, SRRM2, CCL22, UVRAG, CITED2, ESRRA, MNAT1, ATP6V0E2, UBC, CSF2, OR8U8, DRD5, ATRAID, FOXJ1, GSK3B, SMARCC2, PCDHA11, FKBP11, RNF8, FLNA, AVPR2
Column: pone.0200003.s006.txt--Unnamed_859

Genes (158): DPEP1, DNM1L, TCIRG1, MAPKAPK2, SH3BP4, NPS, NRG2, VTN, BCKDHB, NDNF, UCP1, CDC42, RBCK1, OR13D1, HNMT, SMYD1, KIAA0753, EXOC2, MRPS10, NKD2, SLC2A5, SLIT2, SLAMF1, PIN1, SPATS2, RPL23A, ERAP1, CYLD, OR14C36, YWHAZ, FGF9, MRGPRX4, SNX13, NXN, ACE2, SLC30A3, B4GALT1, SACK1A, HAVCR2, ITGA3, ANGPT1, SERPINA5, DLG2, PCID2, UBR1, CENPF, PTPDC1, CREB1, USP13, BCL2L11, FCER1A, TNFAIP1, RHCE, SLCO5A1, CHDH, SCTR, ADCYAP1, TAAR8, NR4A2, CXCR4, ZEB2, CACNA1F, ARHGEF6, SCO1, KCNJ11, TBC1D25, SEMA4C, SLC10A2, RASGRP1, RANGRF, STX16, CNR2, ARRB1, CSK, FZD3, TRIB1, AGK, MOAP1, ADSS2, RAB7A, SMARCA4, TUBB3, GUSB, TUBGCP2, PIEZO1, TCAF1, MICAL1, DDIT4, RNPEP, OS9, COL16A1, CD74, GRK7, PNMA1, MIXL1, IL7, EPHA4, COL26A1, CEP295, B4GALT5, CRTAP, TNFRSF6B, ASIC2, PRDM8, EIF4A3, NR1H3, DRD2, CCNF, IL5RA, DNMT3A, SCIMP, CD44, TWSG1, CTNNAL1, FASN, EPO, CUL5, ADRB3, ADPRH, RRP8, ATP1A3, ARRDC3, AP3M1, RAC1, ACTR3, FAU, LIAS, PARP2, CDC16, FASTKD2, FER, ITGB1, NEUROD1, CSPG5, ATP5MK, PTPRC, DUSP1, PABPC1, HIF1A, CCR5, ITGA11, MTMR7, TROAP, HSFX2, AFAP1, MRPL34, ZCCHC14, SMYD3, UBE2Q1, OPN1SW, DYNLT1, UBE3B, PPT1, NFKBIA, TNNC1, SLC24A2, UBE2H, SPIDR
Column: pone.0200003.s006.txt--Unnamed_860

Genes (162): ATXN1L, CDK15, ROCK1, DOCK5, TRAF6, PGLYRP1, NEUROG1, MT3, DPM1, UQCRQ, ITGB1BP1, ABI1, KLC4, DLL4, CD47, GPC3, TLR8, LMAN1, CSRNP3, ANK2, CASP8, CDC20B, PLA2G2F, RGN, NDUFAB1, TSC1, PARL, RYR2, ZNF518B, PDE2A, WT1, LRRC66, JAK3, STAT1, LIN28A, HCK, VEGFA, PLGRKT, RB1CC1, ADRM1, SELE, CCR2, TAAR1, DOK1, MAP2K6, AP2M1, PIM2, AIF1L, PSMA3, AKAP5, TMEM201, ABCG2, BAG4, FBLL1, SLC38A2, MED1, DUSP4, HLA-DOA, TOB1, GPR88, RPS15, FER, TBC1D2B, HSF1, EFNA1, BZW1, ABCC6, RACK1, DSCAML1, ADRA1A, LEPR, CACUL1, MRC1, CPNE6, PRKX, AIF1, GADD45B, MMP16, ODC1, ITGA2B, CHIT1, RGS14, DCSTAMP, TAL1, STON2, DNASE1L2, ITGB1, PANK4, H4C12, IL2RG, CLIC3, SPPL2C, PRKCI, CYP4A11, IL1B, MATK, SSR3, NCAPH, MSC, SLC5A5, CANX, HHEX, APBA1, SNCA, DLG2, PCSK1N, LANCL1, GDPD5, TAS1R3, FGF14, CALU, DGKZ, STRAP, IFNG, CEACAM8, ALDH1L2, ANXA5, ST3GAL3, AREG, UHRF1, KNL1, TGM2, BTRC, STIL, ABLIM3, OR4F5, PSMD1, TAOK2, PSMB8, ARHGEF11, PARK7, MAP1LC3B2, PIGV, AGMO, CARNS1, NT5M, BBOX1, INPP5F, P2RY2, MID2, CLIC2, LEF1, ADCY10, CLIC4, RPL22, DCTN1, RAB11A, UBE2D1, GRIN1, RIPK1, RHOU, THAP12, PTPRC, RUNDC3A, TBC1D22A, COX7A2, GRK1, SLC25A21, SLC7A14, MACROH2A1, RPS3, RABGEF1
Column: pone.0200003.s006.txt--Unnamed_861

Genes (162): CASP3, EPHB3, CALM1, PKN1, IGF1, CADPS2, HIGD1A, IL26, KLC1, TAS2R16, VWC2L, OR1A1, ASXL1, OPRM1, UBE2C, ADCY7, HDAC4, GATA4, CCND1, ANKRD27, UBE2D2, TMEM17, DHFR2, CYC1, HRAS, SHMT2, GSK3A, PA2G4, PROC, RPS6, NR2E1, MVB12A, TCIM, MAP4K5, EFNA1, FABP4, MRPL13, RALB, CSNK1D, WNT2, SPCS3, TAF15, NPPC, MALRD1, AGFG2, ZNF268, CDK1, MTF2, PSMD4, OR6M1, MTOR, BHMT2, ARHGDIB, PML, FBXO7, LASP1, NKX3-1, TIMM50, WEE1, ALX4, APRT, RSAD2, NFE2, FMOD, GUCY2F, FA2H, OR1L4, MYDGF, MBD3L3, FNTA, CAMTA2, RUVBL2, EGLN1, DNAJB1, DNAH2, CCDC78, F7, MAP3K14, RGS21, PIGO, ATL2, VAPB, ANO8, MEF2C, MYOD1, WNT3, ACTR2, ABCB5, ATF2, CCL18, MAP4, CSNK1G2, SERPINE2, TNFSF14, ERO1A, TOM1, DOC2A, NOD2, SLC34A1, CHD4, AKAP1, SLCO1B3, MAPK14, RHO, CNKSR2, NFKBIA, PRPF6, SPHK1, DIAPH3, ARSA, DDX60, PLA2G12A, ADCY4, SMPD1, DEFB118, COPE, DYNC2H1, SUCNR1, OR6N2, CYP24A1, OR8U1, MED1, UNC5C, BAD, ADORA1, PIP5K1C, NFX1, USF1, NDUFS7, DNAH1, TNFRSF14, TELO2, CNTF, DAPK1, C5AR2, FURIN, PSME3, CFB, ATF6, ATP5ME, CD14, PKIA, BGN, NEUROD1, LUC7L2, RNPEP, SMAD3, NTS, AGR2, DEFB104A, SUFU, SDHA, BARHL1, TSPAN1, SLURP1, ANXA1, GJB2, SH3BP5, COL3A1, BMP2, LAT, SRPK3
Column: pone.0200003.s006.txt--Unnamed_862

Genes (159): UGT1A4, FKBP1B, GLI3, PPCS, APOM, SLC26A4, PDE3B, ZP3, RPS16, ABCB9, PLAT, CD59, SEC22B, TGFB1I1, DAGLA, CSNK1D, EXT2, SOCS3, CALR, MRI1, PARVB, RCHY1, TMLHE, PKMYT1, HK1, IGFBP4, UBE2D4, STKLD1, MX1, TLE2, PSMD7, TXNDC9, BNC1, CCR9, ATAD2, UNC119, SCARB1, HADHB, OCRL, CARTPT, SETX, OPN1MW, DBNL, RAD51C, SUMO2, NTSR2, FNIP1, EPGN, APOA4, USP9X, PICALM, SPINK5, DRG1, EVC2, CREB3L2, DRAM2, CIAPIN1, RIN1, SLC7A9, AURKB, DLG2, TXK, CD83, IL10RA, DPH6, PENK, SAA2, METRN, FOLR1, ITGB3, ZDHHC4, SNX3, ACTN3, ACAD9, LYST, ZDHHC13, RPS15A, TAB2, KIFC3, PTK6, ADCY9, GNAS, ATP13A2, PGK2, NGF, ACTN4, SCIN, ID2, MYO5A, OR1D4, TNFRSF13C, ARPC2, RBM18, OR56A4, OR6C68, CCR7, ANAPC16, NPC2, HAS2, PLA2G12B, GABRB2, KIF6, UBE3A, CRTC1, HACD4, OR10J5, CRIPT, MRPL55, TMEM131L, KCNC2, TRAPPC5, TULP2, SULT4A1, RAB13, CAMK1, GPR132, CHDH, HCLS1, SLC13A1, RIPK2, RAPGEF3, TNF, RBSN, DYRK1B, GDF6, MARCKS, DPYSL4, CDK5, MCM2, CTCF, TYW5, ITGAL, DAB1, KCTD18, CCL5, LAMA5, MICALL1, TES, RET, PRR5, PLK2, FLRT2, RAET1E, DHFR, STIL, NKX2-1, MISO1, UBE2V1, RGS7, FBXW11, CDC16, SLIT2, MCM7, SHANK3, SPAG8, CENPU, LAMA1, HSPD1, CCT3
Column: pone.0200003.s006.txt--Unnamed_863

Genes (163): HES7, IFNG, HSPA1A, RARRES2, CYP1B1, MTOR, SET, DMD, IGSF9, FANCL, RPS6KB2, DNAAF5, PAX3, DCX, YOD1, SFRP4, NRBP2, CISD2, CCNH, TAP1, HBB, ALPK1, PHIP, IL36RN, XPO4, PYGO1, LPAR3, HIRA, FOS, CXCL12, RABAC1, CNTNAP4, EPOP, WBP11, KIF3C, NPFFR2, FGG, GGA3, CD1D, CA9, VPS37A, CHRNB1, GCG, MBP, TNFAIP3, FKBP1B, CRLF3, DPYSL5, KLF4, SIRT2, MBOAT1, DISC1, IGF1, WASL, WWP2, MAP3K12, CELSR1, PLEKHA1, DDOST, CD109, SIX4, BEND6, SOD1, TMPRSS3, TOR1AIP2, KLHL13, IGF2, UBB, ZNF500, STBD1, PITX2, RNASE6, OR2K2, DNMT3B, QTRT2, CD96, CCL24, TRIM37, GRID2, CDC5L, TBX1, ABCA1, REEP2, HAUS1, MYH11, LAMB3, RMDN3, CPS1, ADH5, STX2, LYN, BID, SPRED1, AIFM2, UNC13A, NLGN2, ITGB1, GRHL3, PNP, GPR174, UBE2S, LRRC8A, NPPC, REPIN1, AGTRAP, ENG, CAMK2D, IRAK3, PES1, L3MBTL3, CLEC4D, DNM1L, AMPD2, RAB7B, PRKCE, PNPLA8, GNPTG, ZNF484, DBNL, NSMF, RAG1, TEKT1, IL12B, LYVE1, SMARCB1, SSTR1, MICAL1, PPM1K, OR1Q1, PSMA2, REST, TIMP3, NINJ2, PHKG1, ZCCHC13, CHST4, RBBP6, DSN1, SLC7A7, GARNL3, FEZF2, NUP88, RPS24, FOXP1, PRKAR2B, PAQR7, AXL, AP3M1, CHEK1, DDX21, EXOSC1, AP1S1, OLFM2, EPS8L2, REG3G, OR1D5, IFNA5, TBC1D21, P2RX3, STK32A, DPYSL2, WWTR1, STK25
Column: pone.0200003.s006.txt--Unnamed_864

Genes (162): LIPE, SNW1, LRP6, ZNF354A, EDN2, IL4I1, TGFBR2, PLA2G4E, SPDEF, GK, CLIP2, IL4, RBM8A, NAPSA, IL15, HFE, MREG, KCTD17, FGF23, XBP1, SLC41A3, CSRP3, GRIN3B, LMAN1, APOD, FAP, APOBEC3A, SERINC4, PIK3CA, TNFRSF14, RAB40C, PSMA5, ARHGEF10, LAT, OR11H1, GJB2, GATA6, UTS2, AP1AR, ERCC2, ADAM10, ARTN, PLD6, STBD1, EREG, CBR4, MACO1, CD3G, CSNK2A2, ABCB4, SF3A3, UBA3, RIOK1, ITSN2, LCK, TBX1, HIPK1, UNC5A, HOXC13, PEX1, OR13H1, HSPA6, DDIT4, DNMT1, INPP5K, IGFBP1, STK11IP, VAMP7, PARD6A, RTN4RL1, PYDC2, MAPK1, ABCC8, CMKLR2, COLGALT1, KPNA3, CLC, PTK6, PIN1, HNRNPK, OR2H2, NMU, TMEM115, RPL5, CCL2, RTN4RL2, BNIP2, MAP3K10, POLR3E, IRF2, PDE3A, NTNG1, TNIK, LTF, KDM1A, PDF, ADAM9, TMEM130, DRD1, ABCA7, CNOT10, PI4KB, MAPK3, ERN1, PTPRJ, LYN, TAS2R41, AKR1B10, USP17L4, CRB3, TRIP4, RBBP8, NUP155, VIL1, SVIL, CUL3, SIAH1, TAS2R10, TSPAN8, TRIM15, SLC27A3, TLR3, DHX58, MZF1, GTF2F2, MYO5A, OR4D9, AMTN, HOXA5, CER1, PCCA, PTS, SAP18, SPG11, PIPOX, MME, FARP2, ZW10, PCGF5, NAA11, KCNMB4, CLOCK, JUP, CDH4, ERP29, CHMP1A, MT4, FCER1G, PINX1, PDK2, SDHAF4, GJA3, GOLPH3L, PPM1F, GPR3, TMEM187, PCDHB1, PPME1, OR1E1, CNR1, MDFIC, SUPT16H
Column: pone.0200003.s006.txt--Unnamed_865

Paper: PMC6049916 (part 126 of 145)
